Source: Rummagene, which extracts columns of genes from supplementary tables. Genes are given as human symbols even where the study used another organism, and not in the table's order.

Genes (63): JAK3, NF1, ALK, AKT1, BRCA2, FGFR3, MAP2K1, EZH2, BRCA1, FLT3, FLT4, DDR2, NRAS, ROS1, BRAF, MET, KIT, MDM2, ABL1, RAF1, JAK2, ESR1, PTPN11, MTOR, PDGFRA, PDGFRB, CDH1, GNAS, CRKL, CTNNB1, ARAF, MYC, EGFR, FGFR2, CDK4, PTEN, FOXL2, PDCD1LG2, RET, TERT, SMO, MPL, IDH2, FGFR1, ERBB2, MYD88, CD274, BTK, CCND1, KRAS, NPM1, GNA11, HRAS, CDKN2A, TP53, IDH1, VEGFA, ERRFI1, PIK3CA, CDK6, MYCN, MAP2K2, GNAQ
Column: mmc12.xlsx-Table_S12-Unnamed_3
Caption: Supplemental Table S12

Genes (23): ROS1, PIK3CA, MAP2K1, JAK2, VEGFA, RET, MYCN, CDKN2A, SMO, ESR1, CDH1, FGFR2, BRCA2, EGFR, NF1, ALK, BRCA1, KRAS, TP53, GNAS, DDR2, MYC, ERBB2
Column: mmc10.xlsx-Table_S10-Unnamed_2
Caption: Supplemental Table S10

Genes (13): RET, PDCD1LG2, FLT3, DDR2, MYC, CD274, MET, FGFR1, ERBB2, MDM2, PIK3CA, FGFR2, CCND1
Column: mmc6.xlsx-Table_S6-Unnamed_2
Caption: Supplemental Table S6

Genes (11): MET, CD274, MDM2, RET, FGFR2, CCND1, MYC, PIK3CA, FGFR1, FLT3, PDCD1LG2
Column: mmc6.xlsx-Table_S6-Unnamed_6
Caption: Supplemental Table S6

Genes (16): DDR2, MET, KRAS, EGFR, MDM2, NF1, TP53, FGFR2, RET, BRCA1, PIK3CA, ALK, CCND1, MYC, ESR1, FGFR1
Column: mmc7.xlsx-Table_S7-Unnamed_2
Caption: Supplemental Table S7

Genes (12): CCND1, SMO, CTNNB1, NF1, JAK2, MYC, MYCN, TP53, MAP2K2, PTEN, PIK3CA, BRCA2
Column: mmc8.xlsx-Table_S8-Unnamed_2
Caption: Supplemental Table S8

Genes (62): TP53, MYCN, DDR2, ABL1, IDH2, EZH2, EGFR, BTK, MET, RAF1, MAP2K1, KIT, CCND1, FGFR2, CRKL, FGFR1, MYC, PDGFRB, GNA11, NPM1, GNAS, ESR1, RET, IDH1, CDK4, ARAF, FLT3, CD274, ROS1, PDGFRA, BRCA2, BRCA1, MPL, MDM2, PIK3CA, VEGFA, CDKN2A, ALK, MAP2K2, ERBB2, NF1, AKT1, FOXL2, ERRFI1, NRAS, PDCD1LG2, CDH1, KRAS, PTPN11, CDK6, SMO, BRAF, CTNNB1, PTEN, FGFR3, MTOR, TERT, HRAS, MYD88, JAK2, JAK3, GNAQ
Column: mmc1.docx-0-Supplemental_Table_S1_Summary_of_genes_covered_by_the_oligonucleotide_baitset_assay_version_CF2_1
Caption: Supplemental Table S1

Paper: PMC6593250
